Source: Rummagene, which extracts columns of genes from supplementary tables. Genes are given as human symbols even where the study used another organism, and not in the table's order.

Genes (555): CLEC7A, HIPK4, IL1A, FABP4, USP18, JAKMIP3, FGD2, DYNLT4, LAYN, P2RY13, LRP4, MAML3, PSAT1, CD164L2, GBP2, CD274, GPT2, HYKK, PLSCR4, COQ8A, PLAAT1, ANK3, PNPLA7, SLC29A1, MEF2C, AMT, PHGDH, CDCP1, TTN, NFE2L3, PHLDA1, ADGRG2, PKDREJ, SPRY4, KCNIP2, NDC80, DHDH, EGR2, EHHADH, TMPRSS2, TINAGL1, ZNF503, LAT, BID, CYP27B1, ABCA7, RYR1, GDNF, DEPDC7, IL4I1, IDO1, UCHL1, TEAD1, MBNL3, MAST1, BHLHE40, KLHL35, ZNF300, ITIH5, IFI6, CDH26, GFI1, SLC2A3, NGFR, ARHGAP28, PARP14, SLC28A3, CYP39A1, FOS, TMEM140, CDKN2AIP, RNASE4, FERMT2, TM4SF1, SLC25A35, IFI44, CASTOR2, HEG1, TREML1, SFXN2, EDA, KLHL3, TRANK1, PI3, CPLX1, PLEKHN1, RHNO1, SLC16A4, IL18BP, PERM1, NUPR1, KLHL4, BCL2L15, ZNFX1, RARRES1, EIF2AK2, DHX58, TNFSF15, MX2, PAPPA, TRIB3, CCL8, TGM1, JAG1, ADGRF1, MILR1, CYP3A5, GEM, CCDC78, IFIT5, CCR2, SLAMF7, CABLES1, HERC6, CPNE6, IL36B, CTDSPL, DMWD, ACP3, MYO7A, UBA7, CR2, DEPTOR, CLCF1, CCRL2, BIK, FOXO4, TREX1, ADAP2, IL36G, MTMR11, IL17A, PROCR, GSTM2, IL1RN, CLEC1A, SLC5A10, B3GALT2, NOCT, CLEC3B, GBP4, GJA5, PARM1, A2M, IFIT3, SULT1B1, MCF2L, CXXC5, TEAD3, PLK3, CASP7, MAOA, SLC18B1, GAS1, TRIM25, NOTCH3, OAS2, TNFSF9, STING1, MARCKSL1, TREM2, IL3RA, CXCL9, PON3, MYOZ1, NFKBIZ, DNAH9, NPR2, SYNE1, SLC6A9, TMTC2, SCN9A, IL23A, GJA9, MT2A, TCF7L1, ALOX5, RUSC2, HMGA1, CTSL, FOSL1, IL27, SOX12, IL12B, STON2, SIGLEC1, DESI1, TAMALIN, FOLR2, CPNE9, JAML, MAST4, HSH2D, SPECC1, IRS1, AKAP7, WARS1, MAP3K9, GJB2, CGREF1, STOX1, ZNF214, GTF2B, CXCL10, HMGA2, DBP, FAM117A, SELENOP, GMPR, GNGT2, OSM, ZBP1, MAFF, SORD, SYT16, CCDC141, IFIT1, TNFSF14, DTX3L, AZGP1, FAM228B, F13A1, CCL4, MDH1B, EHF, SLC9A5, PPFIA4, LPL, ZDHHC14, DUSP4, PIK3R6, NLRP1, RAB42, NRG1, TMEM144, BACH2, NEB, NHSL3, HGF, KANK2, HESX1, CBLN3, TMEM47, BATF2, BAG3, ORAI2, BST1, SACK1G, VSIG8, ATP13A4, NT5DC4, TSPAN15, CD80, CENPK, ICAM1, TCAF2, PVR, RGS16, DYNC1I1, S1PR1, BHLHE41, RGN, AXDND1, ETV3L, DAB2, TAP1, IFNG, TRIM14, CMTR2, NPDC1, SULT6B1, TNFRSF11A, SFN, ABTB3, PDGFC, ONECUT2, PKIG, SLCO2B1, PTGIR, NME8, TMEM25, ART3, PLA2G4F, TEX35, PLD4, NECAB3, IGFBP3, SESN3, PPP1R3C, HSPA6, ANXA3, SLC43A3, CXCL2, CSKMT, HTR3E, PIK3IP1, TARM1, TNFAIP6, ZCCHC18, MGAT5B, PDK4, CRACDL, MYO1B, ANKRD29, TIFA, GBP5, MAMDC2, FCRLB, CCL3, MYCBPAP, PER3, MX1, ABCA6, TPCN1, ABCA5, SLC18A1, RNFT2, DUSP5, CSF1, DRC11, GFPT2, CYP3A4, TPBGL, TCP11L1, TNFSF10, HERC5, ATAD1, HES4, RIGI, UQCC5, PPP1R15A, PIM3, P2RX7, PLA2G4B, RILPL1, GCA, SLC25A15, FRAT1, SPARC, PTPRO, ENPP1, PDCD4, CAPN11, LPXN, CMPK2, VNN1, GATA3, AGPAT4, SLFN11, RASGEF1B, SLC2A5, PID1, MED12L, PTGS2, PLEKHA4, LPAR6, MCTP1, SLAMF1, KLHL24, ZNF584, EPHX1, CD300E, CCSER1, DENND2B, GNG11, FGL2, CYP2U1, MGARP, SLC7A8, TMEM255A, TLDC2, CXCL11, AGRN, FRK, PARP10, TUFT1, GPD1L, CLEC10A, SLC9A9, TNFRSF12A, WNK4, FAM3B, PLAC8, GRAMD2A, IFIT2, TIMD4, ADAR, ANTKMT, BPNT1, CYP2J2, HBEGF, RHBDF1, UACA, PRELID3A, CCDC146, RTP4, TMEM187, GAS7, CFAP44, SMTNL2, HACD4, CIDEC, CPED1, SLC2A12, LTA, TENM3, STAB1, ELN, RNF19B, RSAD2, PLA2G7, EPSTI1, RNASE6, ABCA9, S100A6, PALM2AKAP2, PPP2R2C, IRF7, SAT2, RAC3, RICTOR, E2F8, POU3F1, SEMA4C, PNPT1, TNFSF13, BCAR3, NEDD4L, PGLYRP2, IFI27, NEURL1B, REEP6, MXD4, TMEM106C, ZNF618, TM4SF18, SOCS1, PYROXD2, FOXS1, APOBEC3A, PSMF1, CMKLR1, LYRM7, DACH1, CATSPERD, SCHIP1, DUSP15, CYSLTR2, STAT4, FUT4, ZNF608, GABRB2, MORC4, LIPA, SYTL3, FUNDC1, IFIH1, MAD2L2, KIF5C, ISM2, AKAP4, ABTB2, SAMHD1, ARRDC5, IFI44L, FAM111B, MAF, SPTLC3, ERAS, KLHL23, G0S2, DENND3, ZBTB47, FRMD4A, KBTBD11, TNF, EZH2, DHRS9, SUSD3, SACK1D, ANO3, SHBG, HSPA1A, EBF1, BCL2L12, TCF19, IL7R, GLDN, CACNB4, ISG15, PAK1, UROC1, IGFBP4, INTS6L, EVA1A, BCAT2, FER1L5, FILIP1L, LTBP2, UBE2L6, TNFAIP1, EPHX2, COL8A2, AIDA, ULBP3, A4GALT, IFITM2, PLSCR1, CCR6, CAMK1G, FNDC4, MST1R, XPNPEP2, COL11A1, MAP1A, ZFP37, MDK, IER3, PIM1, RAB26, MAGEF1, IL32, DAXX, ISG20, PLEKHG1, F11R, IFNLR1, SLCO4A1, IFITM3, PML, ASRGL1, ATF3, CSF2, P2RY6, GATM, MRC2, CD163, MEIS2, STAR, APOL3, DNM1, INHBA, AMPD3, CCDC152, CGAS, MOV10, ABCA10, NMNAT3, KCNC1, THBD, CFAP46, CISH, KCNT1, CRABP1, NR2F2
Column: mgen-4-163-s009.xlsx-FDR_0_05_logFC_delta_48H_txt-Unnamed_2
Caption: Supplementary File 9  Click here for additional data file

Genes (921): WWP1, MAOB, ABHD13, MYO10, ROR2, PODXL2, CCL14, SULF2, HOGA1, ATP10D, F3, GSTM3, TGM3, TSPAN13, HTR6, PLAUR, PDGFA, NKAIN1, RASA4B, ATP2B1, KBTBD7, PECAM1, SEMA4A, MMP12, IL18RAP, MEDAG, CFAP91, GAPT, CFB, CCND2, SEMA3F, PRNP, TEX12, SOD2, KCNJ15, SAA2, SCARA5, CD69, EGLN3, FGF1, MLXIPL, LAMA5, AKR7L, MYH15, CD59, RENBP, P2RX5, BMP1, KLHL13, MXD3, XCL2, NLRP7, NFKBIE, RALGPS2, NFKBID, SPRY1, ALPL, SLC44A3, CSF2RB, B3GNT3, SLC36A1, MICAL3, COL6A3, JPH2, SCARB1, DPYS, CDH10, SLAMF8, CNTFR, TWIST1, SEMA3A, PABPC5, SLC22A5, LIPI, PTPRK, PCLAF, CALHM6, SLC24A2, CGA, TFRC, SULT2A1, SLC4A4, DHRS1, KLHL8, ARID3A, RND3, SPRED3, PTTG1, HTRA1, AKR1C4, ARRDC4, BTBD19, MYLIP, MSR1, CD44, PIMREG, EPB41L5, CD151, TRPV4, GPBAR1, CHAF1B, RND1, ITGB6, ACKR3, CASQ1, RAB38, TBKBP1, EGFR, AOAH, CIITA, FFAR4, FYN, MT1A, CD209, FRMPD4, VSIG10, PARP3, PKP2, PIK3CD, GADD45A, RUBCNL, HOXB9, NUDT14, RHOU, KIF15, MSC, PASD1, BNIP3, TBX2, CEP83, MARCO, BCL7A, RFLNA, SGCA, HHAT, H2AC6, FAM107B, MMP24, CA12, MT1E, TTC9, PHOSPHO1, CDA, GPD1, RBM11, VCL, MERTK, GPNMB, FANCB, SLC25A16, LIPM, VWA5A, IL36R, SUCNR1, TMEM71, ATP2B2, MYLK3, IL18, CCL5, RAPGEF4, ITGB8, RETN, TUBB4A, GLIS3, TREML2, PPP1R3B, GXYLT2, GFRA2, PADI6, YES1, CDCA8, ACSM4, AVIL, NECTIN1, WNK2, GPR34, SMPD3, PPT1, NAV2, SLC16A13, CIT, BIN1, SLC8A1, TREM1, VWF, NQO2, HECW1, SOWAHD, HPSE, BATF3, APOLD1, LAIR1, PRDX5, SEMA4F, MTUS2, PPM1F, NQO1, TMEM45B, DAPP1, RELT, PLA2G15, PMEPA1, MMP9, KHDRBS2, LY86, SLC13A5, MMP1, FOXRED2, CLEC17A, ABHD12, CCDC88C, SYNGR1, MS4A7, DENND2D, ALDH1A2, STEAP3, ITSN1, DDAH2, CENPF, ZNF507, DDR2, PLA2G5, ANGPT4, HAVCR2, PTPRG, SDS, CNTN3, MDFIC, WWTR1, DAGLA, B4GALT6, ACOXL, ZNF574, AKR7A3, VWA3B, PPBP, CNGA3, SCD, CTSF, CXCR1, KIF18B, OR10R2, GZF1, OSMR, PADI3, TLR8, APH1B, RASD2, NLRP3, BUB1, AXL, H2AC20, IL10, S100A9, MN1, SORL1, IRAK3, MATK, FN3K, SNTB1, ASPM, CD36, CCKAR, MGST1, RETREG1, DUSP6, CA11, TPD52, TMC4, EDN1, TRIM32, NFKBIA, FAR2, DCBLD1, TNXB, NEXN, TMEM154, FBXO9, SNAI1, TJP2, AUNIP, SLC25A19, SPTBN5, UBXN2A, KCNK1, PALLD, FKBP5, CSRP2, KCNH3, PROCA1, APCDD1, CCDC102A, H1-3, NCS1, SLFN12, FABP5, ALPK2, GPX3, TUBB2B, GCH1, MB21D2, TNFRSF6B, ADHFE1, GGT5, SEC14L2, CA4, USP12, AMOT, SLC7A11, HAS3, CXCL8, KIF11, SYCP3, SOX5, PRC1, ANKRD66, F11, GAS6, GAL3ST4, WWOX, SLC7A5, SLC20A1, HDAC6, S100A8, DCXR, FBP2, PSMA6, ODAD4, MCEMP1, SLC46A3, VLDLR, PNPLA8, VCAN, PELI3, ACSM3, DRC10, RNF24, ARL14EPL, NAAA, TLR3, IL1R2, RXRA, CCL16, KIF20A, PPA1, ATP6V0D2, CPM, P2RY12, TLN2, TSPYL4, LYNX1, PIGR, SLC16A3, CARD14, ZBTB8A, MAPK15, SLC9A7, NAIP, JPH1, PROKR1, LRRC31, SLC37A2, IQSEC3, IL1B, MUC5AC, RASSF6, MLNR, VIT, NOL3, FRAT2, IRAG2, OASL, KCNN4, TAF9B, SPTSSA, MIA, HJURP, WSCD2, ARHGAP11A, SLC38A8, PI15, ADGRE2, HCST, SLC36A3, RASGEF1A, IL4R, CHD5, SLC44A2, CPA3, CD300LG, CGNL1, ZC3H12A, CLEC6A, FCN1, MMP14, LIF, ATP1B1, STOML3, NCALD, VEGFA, HFE, GPCPD1, TTYH2, BCL3, CSN1S1, RASGRP3, ABCA3, PRR11, MPND, CRLF2, ITPKA, ZSCAN10, APOA4, DCDC2, IGSF3, DIAPH3, ALDH2, CCL22, CCDC8, RPS6KA5, ADD3, C1QA, TIFAB, IL17F, ACVRL1, VWCE, PTPN9, RIPPLY3, DDX25, C1QL3, TIMP1, RNF122, SH3PXD2B, FOXO1, IL17REL, RNASE10, PDXK, MAGED4B, VEPH1, GUCY2D, IQGAP3, NFATC2, PGK1, NAPSA, SPOCK2, CORIN, NCOA4, CHIC1, LAMB3, SLC44A1, PRR16, FAM8A1, MNS1, ESAM, ECM1, SGPL1, ADCY1, PRKAG3, NAT1, FHL2, PLXNA4, CTSV, MYO16, VEGFC, VASH1, ALDH1L2, CLMP, P2RY8, NCR1, EREG, BRINP1, MEGF10, CHSY3, OPN3, MYOM3, FADS3, HIF1A, FOXM1, TEK, ADAMTS17, EAF2, SIX5, APOE, CAVIN3, SHB, NAB1, TFPI2, SH3PXD2A, PDPN, ZBTB3, TRPM6, NOS2, ADAM32, CCBE1, LAG3, CPT1B, RNF208, AIG1, SCG2, HSD17B11, HDAC4, P4HA2, NHSL2, SRC, DNAI3, ADRB2, FDX1, PROKR2, EFNA5, CD5, SERPINB2, SERPINE2, STX1B, THSD7B, NXPE4, LPAR3, UTRN, CLIC5, LRRC20, LPAR5, PRSS12, NTN1, IGFBP6, S100B, DCLK2, FCAR, MT3, ANK2, SLC40A1, YPEL2, PTPN4, MICALL2, SLC22A23, LRFN4, LTB4R, CCNF, CDHR5, RNF13, S1PR3, HPCAL4, TGFB2, CNTNAP5, NUMBL, RFX3, BEX2, HSF5, MBOAT1, CD1B, MCOLN3, LRRC32, RBP4, ID1, PARVA, B3GNT7, RRAS2, KANK1, GPR19, OLR1, NECTIN3, MMP27, TIPE3, TIMP4, ADM, LHFPL1, SPRED2, PRF1, CNOT12, HRH2, ENC1, BAIAP2, TIMP3, EBI3, SH2D4A, CSF3, ZNF286A, CAMTA1, KIT, RAP1GAP2, FGF2, SPAM1, PDLIM1, ANKRD55, NME4, LRRC51, ADGRG6, UBD, CCNA2, CCL20, PLD3, HSD17B14, PRKAR2B, VDR, CTLA4, KRT8, FARP1, APBB2, DLEC1, STXBP1, GARNL3, FBP1, SFRP4, DDIT4, DLK2, FAAH, NDRG1, SLC39A8, CHAD, NUSAP1, PATZ1, BCL2L11, IL6, CFP, PNP, WNT5A, ROS1, HES1, HMGB3, NINJ2, CCL1, TBX21, DNAI7, CLDN1, MXD1, SYT7, NLK, LYPD5, CCL26, PCP4L1, FXYD6, BLNK, STXBP6, NTN4, WDR86, MMRN2, JSRP1, COL15A1, GPR155, KYNU, PIK3R3, P2RY10, TGFBR2, CXCL16, DOC2B, SOCS2, DMXL2, RAB27B, SLC16A7, GGT1, SORBS3, GDF1, NEK2, MAP1B, SYT5, ANKRD22, ENO1, ADAMTSL4, LGALS3, CAV1, FXYD1, B3GNT5, NID2, DPM3, PTPN22, ZEB1, ARL13B, NFAT5, SAMSN1, COXFA4L2, AK5, TGFA, CDC20, HP, CTSH, RTL8B, CCDC24, OBSL1, CCL17, GLT1D1, PLXNC1, FAM89A, MPV17L, NXPE2, CCDC80, FAM229B, APOBEC3B, STARD13, DNAJC6, COMT, MAP3K8, KIF4A, SERPINE1, CD5L, AQP12B, OSCP1, LVRN, PRKCB, SLC1A3, AQP9, CRYL1, PFN2, SLC16A6, PKDCC, ATP13A3, LRP8, CCN6, COL25A1, TNIP3, BCAT1, SLITRK2, DUSP2, JCAD, ACTG2, SLC2A8, PTPN12, SMOX, GPC1, XYLT1, MAPT, CRTAM, EDIL3, CCND1, ADAMTS14, SOCS3, HAS2, LPP, FGF18, FLT1, PHOX2A, MMP25, FHL1, SLC47A1, CYCS, ADORA2A, KMO, FANCE, KLF11, BACE2, MT-ND3, KBTBD6, GRHL3, MAPK8IP1, ANO9, TRAF1, CYP27A1, WTAP, PCDH7, CTTNBP2, PPARGC1A, GPR18, SYN2, AK4, S100A12, TMEM158, CD14, ZCCHC24, ABHD15, PBLD, TLR2, GSDME, ADAMTS7, CD74, MEFV, UPP1, AK7, SCNN1D, TTLL4, TFAP4, STRA6, SCG3, IL23R, ANGPTL4, PSEN2, JAM2, C1QTNF5, FAM167A, SLC1A2, GABRA1, CD109, PATL2, GCFC2, CACNA2D1, IGFALS, LTO1, AREG, DDR1, TLR5, CDC42EP2, CCNB1, PTX3, RGS2, ELOVL5, NYAP2, CXCL3, LDHA, CASK, CD101, DMBT1, SLC41A1, ACP5, HMGN3, ACSF2, TMEM35B, CCDC85C, PRR15, NLRP12, CDCA3, CD40LG, POU2F2, SIGLEC10, FHIP1A, CHST3, TES, PALM3, ADAMTS6, NNAT, MXRA7, ASPA, DUSP8, CENPA, SCN8A, EEF1AKMT3, CFAP45, ZNF704, WDR11, IQGAP2, FABP3, IL33, CH25H, GSTT1, GDPD1, TRIM36, DNAH2, VCAM1, RAMP3, SMPDL3A, TSPAN11, CXCL5, ITPR3, TLCD2, SEMA6A, CCL2, HMOX1, CDKN2C, TRPC6, CXCL17, PADI2, NAGS, RBMS3, CDK14, TCN1, RASA2, TNFRSF21, DCSTAMP, AGMO, FAM184A, CPNE8, CCR7, SH3BP1, TRAF3, NRCAM, OAF, LIPK, SIDT1, SPIC, USHBP1, HOXB6, SLIT3, BCAS4, CRABP2, CD1A, TNFRSF8, VNN2, RHOBTB2, HDAC9, IL2RA, B3GALT4, GNB5, TUBA1C, SYT11, TNFSF4, ENTPD7, PXN, GZMA, PSTPIP2, LIMD1, CHI3L2, NIPAL4, N4BP3, KCNMA1, CTSO, RNF41, SLC2A1, GARIN1A, LTF, CIBAR2, C1QC, GRIA1, ATRNL1, PCDH17, MMP3, HSD11B1, TMIGD3, GLB1L3, TULP2, PGA5, C1S, HCK, POSTN, CADM1, NUDT6, SH2D1B, DOCK9, TENM4, ADGRE1, ADIPOQ, CREM, HEPACAM2, NAPB, SELE, SLC6A12, TOM1L1
Column: mgen-4-163-s008.xlsx-Supp_file_04_csv-Unnamed_2
Caption: Supplementary File 8  Click here for additional data file

Paper: PMC5885015
